Paper: PMC2810479
Source: Rummagene, which extracts columns of genes from supplementary tables. Genes are given as human symbols even where the study used another organism, and not in the table's order.

Column: JBB2010-630940.nxml--Unnamed_0
Genes (7): MTHFR MTR MTRR CBS DHFR BHMT CCL2
